Source: Rummagene, which extracts columns of genes from supplementary tables. Genes are given as human symbols even where the study used another organism, and not in the table's order.

Genes (5): CFTR, CP, DMPK, MMP12, OCA2
Column: mmc1.docx-4-Item

Paper: PMC12627879
